Paper: PMC4863580
Gene lists read by software from the paper's tables and supplementary files (Rummagene). Names were converted to human gene symbols, whatever the organism studied; row order is not kept.

Column: mSphere.00032-15.nxml--Name
Caption: full-length annexin homologs, 14 of which were encoded by distinct genes (ANX1 to -14; **Table 1**)  Details of S. salmonicida annexinsN terminusANX1ANX2ANX3ANX4ANX5ANX6ANX7ANX8ANX9ANX10ANX11ANX12ANX13ANX14
Genes (11): ANXA6 ANXA10 ANXA13 ANXA11 ANXA2 ANXA4 ANXA1 ANXA7 ANXA8 ANXA5 ANXA3

Column: sph002162052sf1.docx-0-ID
Genes (6): ANXA3 ANXA6 ANXA7 ANXA13 ANXA10 ANXA2
